Paper: PMC9873981 (part 7 of 20)
Gene lists read by software from the paper's tables and supplementary files (Rummagene). Names were converted to human gene symbols, whatever the organism studied; row order is not kept.

Column: mmc6.xlsx-BrM96-gene
Genes (2280): AAK1, AARS1, AARSD1, ABCF1, ABCG4, ABHD15, ABHD17A, ABHD8, ABL2, ACADS, ACAT1, ACBD4, ACE2, ACOT1, ACOT13, ACOT2, ACOT6, ACSL1, ACTL8, ACTL9, ACTR10, ACYP1, ADAM10, ADAM32, ADAMTS10, ADAMTSL4, ADAP2, ADAT3, ADCY8, ADD3, ADGRE5, ADGRL1, ADI1, ADORA3, ADSL, AFF2, AGBL2, AGER, AGO1, AGO3, AGO4, AGPAT1, AGTR2, AHDC1, AHR, AHSA1, AIF1, AIMP2, AKAP17A, AKAP4, AKIRIN2, AKR1A1, ALAS2, ALDH16A1, ALDH7A1, ALDOA, ALKBH4, ALLC, ALOX15, ALOXE3, AMBP, AMD1, AMELY, AMER1, AMH, AMHR2, AMN1, AMOT, AMT, AMY2A, ANAPC16, ANAPC5, ANAPC7, ANGPTL4, ANKFY1, ANKK1, ANKLE1, ANKRD12, ANKRD13A, ANKRD13B, ANKRD24, ANKRD34A, ANKRD35, ANKRD61, ANKRD9, ANO8, ANOS1, ANP32E, ANTXRL, ANXA2R, ANXA4, ANXA8L1, ANXA9, AP1M1, AP1M2, AP3D1, AP3M1, AP3S2, AP4S1, APBB1IP, APEX2, APH1A, APOM, APOO, APOOL, AR, ARF4, ARF6, ARHGAP36, ARHGAP45, ARHGEF2, ARHGEF35, ARHGEF9, ARID2, ARID4A, ARID4B, ARMC12, ARMC7, ARMCX5, ARMCX5-GPRASP2, ARMH2, ARNT, ARPC1B, ARPC3, ARPC5L, ARPIN, ARPIN-AP3S2, ARR3, ARRB2, ARRDC2, ARSF, ARSH, ARSL, ASB12, ASB8, ASCC1, ASF1B, ASH1L, ASL, ASMT, ASMTL, ASPRV1, ASTN1, ATAD1, ATAD2B, ATAD5, ATAT1, ATF7, ATF7-NPFF, ATF7IP, ATG4A, ATG4D, ATL3, ATP11B, ATP2A2, ATP2B1, ATP2B3, ATP5F1A, ATP5F1B, ATP5F1D, ATP5IF1, ATP6V0E1, ATP6V1G2, ATP6V1G3, AWAT1, AWAT2, B3GAT1, B3GAT3, B3GNT3, BABAM1, BAG4, BAG6, BATF3, BAZ1A, BAZ2A, BAZ2B, BBC3, BBIP1, BCAP31, BCAT2, BCL2A1, BEND2, BEND5, BEST1, BEX1, BEX2, BEX3, BEX4, BEX5, BGN, BHLHA9, BICRAL, BIK, BLM, BMP15, BMPR2, BNIPL, BOLA2, BOLA2-SMG1P6, BOLA2B, BORCS6, BPY2, BPY2B, BPY2C, BRINP2, BRK1, BRS3, BSCL2, BST2, BTBD2, BTG1, BTLA, BTNL2, BUD31, BYSL, BZW1, C10orf62, C11orf98, C12orf76, C17orf78, C19orf53, C19orf67, C1GALT1C1, C1QL4, C1orf162, C1orf54, C1orf56, C2CD2L, C2orf42, C2orf68, C2orf78, C3orf62, C6orf136, C6orf15, C6orf62, C8A, C8B, C8orf44-SGK3, CA12, CA14, CA4, CABP1, CALM2, CAMKK2, CAMLG, CAP1, CAPN6, CASP10, CASP3, CASTOR2, CATIP, CAVIN1, CBARP, CBLL2, CBX3, CBY3, CCAR1, CCDC116, CCDC124, CCDC163, CCDC17, CCDC184, CCDC200, CCDC22, CCDC8, CCDC83, CCDC88A, CCDC9, CCHCR1, CCIN, CCL24, CCL26, CCL3L3, CCNB3, CCND3, CCNQ, CCT8, CCZ1, CD163, CD164L2, CD200, CD276, CD2BP2, CD320, CD55, CD69, CD99, CDC123, CDC37, CDC42EP2, CDC42SE1, CDC42SE2, CDK11A, CDK19, CDK2AP1, CDKL3, CDKN2D, CDSN, CDX4, CDY1, CDY1B, CDY2A, CDY2B, CELF4, CENPK, CENPL, CENPU, CENPVL1, CENPVL2, CENPVL3, CEP19, CEP68, CEP95, CERS2, CERS4, CERT1, CES5A, CETN2, CETP, CFAP126, CFAP47, CFL2, CFLAR, CGAS, CHAMP1, CHCT1, CHD2, CHIC1, CHKA, CHM, CHP1, CHPT1, CHRDL1, CHRNA9, CIART, CIB1, CIB3, CKAP2L, CLCN4, CLCN5, CLDN2, CLEC12A, CLEC12B, CLEC18B, CLEC18C, CLEC1A, CLEC1B, CLEC2A, CLEC2B, CLEC2D, CLEC4C, CLEC7A, CLEC9A, CLHC1, CLIC4, CLIP1, CLK1, CLTA, CLTC, CLUH, CNBP, CNGA2, CNIH4, CNNM2, CNPY3, CNR2, CNRIP1, COA7, COG8, COL22A1, COL4A6, COL9A2, COLEC11, COMMD3, COPRS, COPS4, COQ10B, COQ5, CORO1A, CORO1C, CORO6, COX6A1, CPB2, CPNE1, CPXCR1, CRB3, CRCP, CRCT1, CREB3L3, CREBBP, CREBL2, CREBRF, CRELD1, CRHR1, CRIPTO3, CRK, CRLF2, CRLF3, CRTC3, CRX, CRYBA1, CRYZL1, CSAG1, CSAG3, CSE1L, CSF2RA, CSKMT, CSNK1G2, CSRNP2, CST1, CST4, CSTF2, CSTF3, CT45A1, CT45A3, CT47A1, CT47A10, CT47A11, CT47A12, CT47A2, CT47A3, CT47A4, CT47A5, CT47A8, CT47A9, CT47B1, CT55, CT83, CTAGE4, CTAGE8, CTDSP1, CTDSPL2, CTNNBIP1, CTSK, CTSS, CTXND2, CXCL16, CXCR3, CXCR4, CXorf49, CXorf49B, CXorf51A, CXorf51B, CXorf58, CYB5B, CYB5D1, CYLC1, CYP2E1, CYTH1, CYTH3, CYTIP, DACH2, DAGLB, DAPK3, DARS1, DARS2, DAZ1, DAZ2, DAZ3, DAZ4, DCAF12, DCAF12L1, DCAF12L2, DCAF7, DCAF8L1, DCAF8L2, DCAKD, DCTPP1, DCUN1D4, DCX, DDA1, DDHD2, DDIT4, DDX19A, DDX19B, DDX21, DDX27, DDX39A, DDX39B, DDX3Y, DDX43, DDX46, DDX5, DDX50, DDX55, DEFB103A, DEFB103B, DEFB104A, DEFB104B, DEFB105A, DEFB105B, DEFB106A, DEFB106B, DEFB107A, DEFB107B, DEFB109B, DEFB130A, DEFB130B, DEFB131A, DEFB4A, DEFB4B, DEGS1, DEK, DEMA1, DENND10, DENND1C, DENND5A, DENND6A, DGAT2L6, DGKA, DGKK, DHDDS, DHH, DHRSX, DHTKD1, DHX16, DHX40, DIPK2B, DIS3L, DMBT1, DMRTC1, DMRTC1B, DMXL1, DNA2, DNAAF10, DNAAF2, DNAH12, DNAI7, DNAJB12, DNAJC14, DNAJC22, DNAJC25, DNAJC25-GNG10, DNAJC28, DNAJC8, DNAL1, DONSON, DOT1L, DPAGT1, DPF2, DPM2, DPPA5, DPY19L4, DRD2, DSN1, DUSP1, DUSP11, DUSP9, DUX4, DYNC2I2, DYNLL1, DYNLT1, DYNLT2, DYNLT2B, EAPP, EBI3, ECM1, EDA, EEA1, EEF1A1, EEF1AKMT2, EEF1G, EEF2, EEF2K, EEIG1, EFHC2, EFNB1, EGFL8, EGR1, EIF1AY, EIF2AK1, EIF2B1, EIF2B2, EIF3A, EIF3J, EIF4H, EIF5, ELAVL2, ELF1, ELF2, ELN, EMC3, EMILIN2, EML3, ENOX2, ENSA, ENTPD1, ENTREP2, EOLA1, EPHB6, ERAP1, ERBIN, ERCC2, ERGIC1, ERLN, ERMARD, ERMN, ERO1A, ERP29, ERVH48-1, ESS2, ESX1, ETDA, ETDB, ETDC, ETFBKMT, ETFRF1, ETV7, EVI2A, EVI2B, EVPLL, EXD1, EXOSC6, EYA3, EZHIP, F2R, FAABTP, FAM114A1, FAM117B, FAM135B, FAM156A, FAM156B, FAM177A1, FAM199X, FAM216A, FAM220A, FAM236A, FAM236B, FAM236C, FAM236D, FAM32A, FAM47A, FAM47C, FAM76A, FAM78A, FAM86B1, FAM86B2, FAM90A10, FAM90A26, FAM90A7, FAM9A, FANCD2, FANCD2OS, FANCE, FATE1, FBLN2, FBXL18, FBXL20, FBXL3, FBXO11, FBXO28, FBXO45, FBXW7, FCGRT, FCHO1, FCN3, FDPS, FDX2, FEM1A, FGF13, FGF21, FGFR4, FIMP1, FKBP5, FKRP, FLOT1, FLT3, FLT3LG, FMNL1, FMR1, FMR1NB, FOS, FOSB, FOXP3, FRAT1, FRAT2, FRG2, FRG2B, FRMD8, FTH1, FTHL17, FUCA1, FUS, FUT1, GAB2, GABPB1, GABPB2, GABRA3, GABRE, GABRQ, GAGE1, GAGE10, GAGE12B, GAGE12C, GAGE12D, GAGE12E, GAGE12F, GAGE12G, GAGE12H, GAGE12I, GAGE12J, GAGE13, GAGE2A, GAGE2B, GAGE2C, GAGE2D, GAGE2E, GAGE4, GAGE5, GAGE6, GAGE7, GAGE8, GALNT5, GANAB, GART, GATC, GCH1, GCNA, GDF10, GDF11, GDF2, GDPD3, GDPGP1, GFY, GGA3, GGCX, GGTLC2, GGTLC3, GHDC, GHRHR, GHSR, GINM1, GIT1, GIT2, GJA9, GLDC, GLIPR2, GLS, GLS2, GLTPD2, GLUD2, GMCL1, GMEB1, GMFG, GMNN, GNE, GNG10, GNG3, GNG5, GNL1, GNPTAB, GOLGA6L1, GOLGA6L22, GOLGA6L6, GOLGA8F, GOLGA8G, GOLGA8S, GOLGB1, GOLM2, GOLPH3L, GON4L, GPBP1L1, GPC3, GPCPD1, GPN3, GPR101, GPR143, GPR160, GPR18, GPR183, GPR19, GPR3, GPR4, GPR50, GPR78, GPRASP1, GPRASP2, GPRASP3, GPRIN2, GPSM3, GPX1, GPX4, GRB2, GRIA3, GSAP, GSC2, GSPT2, GTF2H1, GTF2H2, GTF2H2C, GTF2H2C_2, GTF2I, GTF2IRD2B, GTPBP3, GTPBP6, H1-3, H1-4, H1-6, H2AC25, H2AC6, H2AC7, H2AC8, H2AP, H2AX, H2AZ2, H2BC26, H2BC4, H2BC5, H2BC6, H2BC7, H2BC8, H2BC9, H2BW1, H2BW2, H3-3A, H3-5, H3-7, H3C4, H3C6, H3C7, H4C3, H4C4, H4C5, H4C6, H4C7, HARBI1, HAUS1, HAUS6, HAUS7, HBP1, HCAR1, HCAR2, HCAR3, HCN3, HCRT, HDHD5, HEATR4, HECTD1, HERPUD1, HES5, HES7, HFE, HHEX, HIF1A, HIGD1C, HILPDA, HINFP, HINT1, HLA-B, HLA-DRA, HLA-E, HLA-F, HLA-G, HMBS, HMGA1, HMGB2, HMGB3, HMGB4, HMGCR, HMGN2, HNRNPA2B1, HNRNPA3, HNRNPCL2, HNRNPCL3, HNRNPCL4, HNRNPH1, HNRNPH3, HNRNPM, HNRNPR, HNRNPU, HNRNPUL2, HOGA1, HORMAD1, HPD, HPS5, HS6ST2, HSD17B14, HSFX1, HSFX2, HSFX3, HSFY1, HSFY2, HSH2D, HSPA13, HTATSF1, HTR1D, HTR2C, HYCC2, ICA1L, ICAM1, ICAM3, ICAM4, ICAM5, IDS, IER3, IFI30, IFI35, IFI6, IFNAR1, IFNAR2, IFNGR1, IFNGR2, IFT81, IGBP1, IGLL5, IGSF1, IGSF21, IL10RB, IL12RB1, IL13RA2, IL17RC, IL1A, IL1RAPL2, IL22RA2, IL27RA, IL3RA, IL6ST, IL9R, ILF3, INAFM1, INO80, INSL3, INSR, INSYN1, INTS13, INTS2, INTS5, INTS6L, IPMK, IPO7, IQGAP1, IRAG2, ISCU, ISM2, ISY1, ITGA10, ITGAL, ITIH6, ITM2B, IZUMO1, IZUMO4, JAK3, JMJD1C, JPT1, JSRP1, KANK3, KANSL1, KASH5, KAT8, KATNA1, KCNH4, KCNN1, KCNRG, KCTD20, KDM2A, KDM2B, KDM3B, KDM5C, KDM5D, KDM6B, KEAP1, KHDC3L, KHDC4, KIF11, KIF12, KIF1B, KIF21B, KIF3C, KIF4A, KIFBP, KLB, KLC3, KLF2, KLF3, KLF6, KLHDC1, KLHDC2, KLHL15, KLHL24, KLHL27, KLHL34, KLHL4, KLHL5, KLLN, KLRB1, KLRF1, KLRF2, KMT2E, KMT5A, KNL1, KNTC1, KRI1, LACTB, LASP1, LASP1NB, LAT2, LBHD1, LCE2C, LCE2D, LCE3A, LCE3B, LCE3C, LCE3D, LCE3E, LCE5A, LCP1, LDHA, LDHC, LDOC1, LEFTY2, LEO1, LETMD1, LGALS9C, LHFPL1, LIAS, LIMA1, LIMK1, LIN54, LINC02210-CRHR1, LINGO3, LITAF, LIX1L, LMBR1L, LMNB1, LMNB2, LOC100533997, LOC101059915, LOC112694756, LOXL1, LPAR6, LRATD1, LRCH2, LRFN2, LRIF1, LRR1, LRRC31, LRRC37A, LRRFIP2, LRRIQ4, LRRN4CL, LRWD1, LSM7, LST1, LTA, LTB, LTBP3, LUZP4, LYN, LYRM7, LYSMD1, LYST, LZIC, MAGEA10, MAGEA11, MAGEA12, MAGEA2, MAGEA2B, MAGEA3, MAGEA4, MAGEA6, MAGEA9, MAGEA9B, MAGEB10, MAGEB16, MAGEB18, MAGEB5, MAGEB6, MAGEC1, MAGEC2, MAGEC3, MAGED2, MAGED4, MAGED4B, MAGEE2, MAGEH1, MAMLD1, MAMSTR, MAN2B1, MANBA, MAOA, MAOB, MAP1S, MAP2K2, MAP3K12, MAP3K6, MAP3K7CL, MAP3K8, MAPK1, MAPK1IP1L, MAPK3, MAPT, MARCHF2, MARCHF7, MARK3, MAST3, MAT2A, MBNL1, MCAT, MCCD1, MCL1, MCTS1, MDC1, MED11, MED18, MED20, MED26, MED29, MEGF9, MEMO1, MEPCE, METTL16, METTL2B, METTL4, METTL5, MFSD2A, MFSD2B, MGARP, MGAT2, MICA, MICB, MICU1, MIDEAS, MIDN, MIF4GD, MILR1, MINDY1, MINDY2, MIP, MISO1, MISP3, MKNK2, MLEC, MLH3, MLLT11, MMACHC, MND1, MOB3A, MOCS1, MOG, MORF4L2, MORN3, MORN4, MPP7, MPV17L2, MPZ, MRI1, MROH5, MRPL34, MRPS17, MRPS18B, MRPS21, MRPS7, MSH6, MSI1, MTA2, MTCL2, MTIF2, MTLN, MTM1, MTMR12, MTO1, MTRFR, MVB12A, MXD1, MXRA5, MYBL1, MYBPC1, MYCBP, MYCBP2, MYCL, MYL11, MYO1F, N4BP2, NAA15, NAA25, NAA38, NAA50, NACA, NACA2, NADK, NAIP, NALF2, NAMPT, NANOG, NANOGNB, NANOS1, NASP, NBPF1, NBR1, NCF1, NCR3, NDC80, NDP, NDUFA7, NDUFB3, NDUFC1, NDUFV2, NEIL2, NEK9, NEMF, NEU4, NEXMIF, NEXN, NF1, NFAT5, NFE2L2, NFE2L3, NFKBIL1, NFS1, NFU1, NGRN, NHS, NHSL2, NIF3L1, NINJ2, NIP7, NIPSNAP2, NLGN4X, NLGN4Y, NLRC4, NLRP2B, NLRX1, NMNAT1, NMT1, NMUR1, NOCT, NOP58, NOSIP, NOTCH4, NOX1, NOXRED1, NPAS1, NPEPPS, NPFF, NPHP1, NPIPB12, NPIPB13, NRBF2, NRK, NRM, NRROS, NSDHL, NT5C, NT5C2, NT5DC4, NTM, NUBP1, NUDT10, NUDT11, NUDT5, NUFIP2, NUMB, NUP107, NUP85, NVL, NXF2, NXF2B, NXF3, NYAP1, OAZ1, OCRL, OGDH, OIP5, OLIG1, OLIG2, OLR1, OMG, OOEP, OPA3, OPHN1, OR10AD1, OR11H1, OR13H1, OR2A14, OR2A2, OR2A7, OR2G6, OR2T10, OR2T11, OR2T2, OR2T29, OR2T3, OR2T34, OR2T35, OR2T5, OR2Z1, OR4C11, OR4C15, OR4C16, OR4F16, OR4F29, OR4F3, OR4F5, OR5AU1, ORAI1, ORAI2, ORC1, ORC2, ORC3, ORMDL2, OTUD6A, P2RX4, P2RX7, P2RY4, P2RY8, PABPC1L, PABPC1L2A, PABPC1L2B, PABPC4L, PAF1, PAFAH1B1, PAGE1, PAGE4, PAK2, PAK3, PALM3, PAN3, PANK4, PAPLN, PAPOLG, PASD1, PAX1, PBLD, PBX2, PCBD1, PCBP1, PCBP2, PCDH11Y, PCDH19, PCLAF, PCYT1A, PDAP1, PDCD1, PDE12, PDE4A, PDE4C, PDE7A, PDF, PDK1, PDPR, PDS5A, PDZD11, PEAK3, PECAM1, PELP1, PER1, PEX11B, PEX12, PEX39, PFKFB1, PGBD2, PHACTR4, PHAX, PHC3, PHEX, PHF20, PHTF1, PI4K2A, PIAS4, PICALM, PIGX, PIH1D1, PIK3R2, PILRA, PILRB, PISD, PJA1, PKLR, PKN1, PKN3, PLA2G1B, PLAAT2, PLAAT3, PLAC8, PLCD3, PLCH2, PLCXD1, PLEK, PLEKHA4, PLEKHG2, PLEKHJ1, PLIN2, PLP1, PLPP5, PLPP7, PLVAP, PMS2, PNCK, PNISR, PNMA1, PNMA5, PNMA6E, PNMA6F, PNO1, PNPLA4, POLA2, POLE2, POLG2, POLR1G, POLR1H, POLR2E, POLR2J, POLR2J3, POLR3GL, POTEB, POTEB2, POTEB3, POTEG, POTEM, POU3F4, POU5F1, POU5F1B, POU6F1, PPCDC, PPIA, PPIL2, PPIL3, PPM1N, PPP1CB, PPP1R10, PPP1R11, PPP1R13L, PPP1R15A, PPP1R18, PPP1R35, PPP1R3F, PPP1R8, PPP2CA, PPP2R3B, PPP2R3C, PPP2R5A, PPP3R1, PPP4C, PPP5C, PPP6C, PPT1, PPT2, PPTC7, PPWD1, PRAM1, PRAME, PRAMEF13, PRAMEF18, PRAMEF22, PRAMEF25, PRAMEF26, PRAMEF27, PRAMEF5, PRAMEF8, PRAMEF9, PRDX1, PRDX3, PRIMA1, PRIMPOL, PRKACA, PRKAR2B, PRKCI, PRMT2, PRORP, PRPF3, PRPF38A, PRPH, PRPH2, PRR11, PRR12, PRR13, PRR23D1, PRR23D2, PRR3, PRRC2A, PRRG1, PRRG2, PRRG3, PRRT3, PRSS3, PRSS36, PRSS8, PRUNE1, PRXL2B, PRY, PRY2, PSEN1, PSMA3, PSMD10, PSMD12, PSORS1C1, PSORS1C2, PSTPIP2, PTAFR, PTBP3, PTCRA, PTEN, PTGER2, PTGES3, PTGES3L, PTGES3L-AARSD1, PTGR2, PTH2, PTP4A2, PTP4A3, PTPN12, PTPN22, PTPRC, PTRH2, PUDP, PURB, PWWP3B, PXT1, PYCARD, PYM1, QKI, QPRT, RAB11B, RAB13, RAB1A, RAB3A, RAB40A, RAB40AL, RAB41, RAB42, RAB5IF, RAB8A, RAB8B, RAB9B, RABEPK, RAC1, RAD51C, RAD9B, RAI2, RAP1B, RAP2B, RAPGEF6, RARS2, RASA4, RASA4B, RASIP1, RASSF3, RAVER1, RB1, RBBP4, RBL1, RBM12, RBM25, RBM34, RBM39, RBM47, RBM8A, RBMS2, RBMY1A1, RBMY1B, RBMY1D, RBMY1E, RBMY1F, RBMY1J, RBP2, RBP3, RBP7, RBX1, RC3H1, RC3H2, RCBTB2, RCC1L, RCN3, RCOR1, REEP2, REG1A, REG1B, REG3G, REL, RESF1, RFC2, RFX1, RGS2, RHBDD2, RHBDL2, RHD, RHEBL1, RHOA, RHOD, RHOF, RHOXF1, RHOXF2, RHOXF2B, RILPL2, RIMBP3, RIOX1, RIPK2, RIPOR1, RIPOR2, RIPPLY1, RIT1, RLF, RLN3, RNASEH1, RND2, RNF10, RNF135, RNF157, RNF168, RNF181, RNF187, RNF34, RNF39, RNF4, RNF5, ROM1, ROMO1, RPA2, RPEL1, RPF1, RPGRIP1, RPIA, RPL10A, RPL13A, RPL18, RPL18A, RPL23, RPL26L1, RPL27, RPL35, RPL36AL, RPL7L1, RPL9, RPN1, RPP21, RPRD2, RPS11, RPS27, RPS27A, RPS27L, RPS28, RPS29, RPS4Y1, RPS4Y2, RPS6KA1, RPS6KA5, RPS6KA6, RPS7, RRAGA, RREB1, RSBN1L, RSRC2, RSRP1, RTL4, RTL8A, RTL8B, RTL8C, RTL9, RTN2, RTN3, RTP5, RUFY1, RUFY2, RUNDC1, RUSC1, RWDD2B, RXFP4, S100B, S1PR5, SAA1, SACK1D, SACK1E, SAE1, SAMD1, SAMD4B, SAMD7, SAMHD1, SAMSN1, SAP30, SAP30BP, SAR1B, SARAF, SARNP, SAT1, SATL1, SBDS, SBNO1, SBNO2, SCAI, SCAMP4, SCAMP5, SCAND3, SCIMP, SCML1, SCML2, SCNM1, SCYL1, SDE2, SDF2L1, SDHC, SEC23A, SEC24A, SEC61A2, SEC62, SELPLG, SEMA4B, SEMA6C, SEPHS2, SEPTIN1, SERF1A, SERF1B, SERPINA7, SERPINC1, SERPINF1, SERPINF2, SERTAD2, SESN2, SET, SETD1B, SETD3, SETDB1, SF3A2, SF3B1, SF3B5, SFPQ, SFT2D3, SFXN2, SFXN4, SGK3, SGPP1, SH2D1A, SHMT1, SHOX, SHROOM4, SIDT1, SIRT1, SIRT4, SIRT6, SKA2, SLA2, SLC11A1, SLC11A2, SLC16A2, SLC16A5, SLC17A7, SLC1A4, SLC1A5, SLC25A1, SLC25A19, SLC25A45, SLC25A53, SLC25A6, SLC2A14, SLC2A3, SLC30A6, SLC35E1, SLC38A2, SLC44A2, SLC51A, SLC5A5, SLC6A14, SLC6A18, SLC6A8, SLC9A8, SLFN14, SLITRK2, SLITRK4, SLTM, SLX1A, SLX1B, SMAP2, SMARCA1, SMCHD1, SMCO1, SMCR8, SMG8, SMIM10, SMIM10L2B, SMIM14, SMIM29, SMIM7, SMN1, SMN2, SMO, SMPDL3B, SMPX, SMYD4, SNAPC1, SNN, SNRNP27, SNRNP35, SNTB2, SNX6, SOCS4, SOFU1, SON, SOX3, SOX4, SP1, SP140, SP140L, SP3, SP7, SPACA4, SPACA5, SPACA5B, SPACDR, SPAG11A, SPAG11B, SPAG4, SPANXA1, SPANXA2, SPANXB1, SPANXC, SPANXD, SPANXN1, SPANXN2, SPANXN3, SPANXN4, SPANXN5, SPATA1, SPATA19, SPATA2, SPC24, SPDYE3, SPG11, SPIC, SPIN3, SPIN4, SPMIP10, SPN, SPOCK2, SPPL2A, SPPL2B, SPPL2C, SPPL3, SPRY3, SPRYD4, SPRYD7, SPTLC2, SPTSSA, SRGN, SRP54, SRPK2, SRPX, SRPX2, SRSF9, SRY, SSB, SSH2, SSX1, SSX2, SSX2B, SSX3, SSX4, SSX4B, SSX5, SSX7, STAC3, STAG1, STARD8, STAT1, STAT3, STAT5A, STAT5B, STAU1, STH, STK11, STK17B, STK38, STOX1, STRN4, STX11, STX12, SULT1A3, SULT1A4, SULT2A1, SULT2B1, SUMO1, SUMO2, SUSD1, SYCE1, SYCP3, SYF2, SYNDIG1, SYT11, SYT12, SYTL1, SYTL3, SYTL4, SYTL5, TACO1, TADA2A, TAF12, TAF8, TAOK1, TARBP2, TARS2, TBC1D10B, TBC1D21, TBC1D3, TBC1D3B, TBC1D3C, TBC1D3E, TBCC, TBK1, TBL1X, TBL1Y, TBX22, TBX6, TBXAS1, TCEAL2, TCEAL4, TCEAL5, TCEAL6, TCEAL7, TCEAL8, TCEAL9, TCF19, TCP11L1, TCP11X1, TCP11X2, TCTA, TCTN1, TEAD3, TECPR2, TEFM, TENM1, TENT4B, TERF2, TERT, TET2, TEX13A, TEX13B, TEX13C, TEX13D, TEX2, TFCP2, TFDP3, TFRC, TGIF1, TGIF2, TGIF2-RAB5IF, TGIF2LX, TGIF2LY, TGS1, THAP2, THAP9, THEMIS2, TICAM1, TIGD3, TIMM13, TIPE2, TIPIN, TKTL2, TLCD2, TLCD3B, TLDC2, TLE2, TLE6, TLK1, TLR2, TLR6, TM4SF19, TM4SF5, TMA16, TMCO2, TMED10, TMED2, TMED6, TMEM106A, TMEM107, TMEM116, TMEM119, TMEM120B, TMEM131L, TMEM150A, TMEM156, TMEM160, TMEM185A, TMEM191B, TMEM202, TMEM221, TMEM248, TMEM31, TMEM38A, TMEM41B, TMEM47, TMEM50A, TMEM50B, TMEM52B, TMEM68, TMEM69, TMEM88, TMIGD3, TMOD4, TMPO, TMPRSS11E, TMPRSS9, TMSB15A, TMSB15B, TMSB4Y, TNF, TNFAIP3, TNFAIP8L2-SCNM1, TNFRSF10C, TNFRSF10D, TNFRSF14, TNFSF10, TNFSF9, TNMD, TNRC18, TNS1, TOB1, TOMM20, TOP3A, TOR1AIP1, TOR3A, TP53I13, TP53TG3D, TPM4, TPO, TPRKB, TPST1, TPTE, TRABD2B, TRAFD1, TRAP1, TRARG1, TREX2, TRIAP1, TRIM13, TRIM15, TRIM26, TRIM27, TRIM31, TRIM39, TRIM39-RPP21, TRIM40, TRIM49, TRIM64B, TRIM77, TRIM8, TRIP4, TRNAU1AP, TRO, TROAP, TRPC5, TRPC5OS, TRPM7, TRPV5, TRPV6, TSBP1, TSC22D4, TSLIG1, TSNARE1, TSPAN33, TSPAN6, TSPO, TSPY1, TSPY10, TSPY2, TSPY3, TSPY4, TSPY8, TSSK2, TTC12, TTC27, TTC9C, TTLL12, TTLL13, TTLL6, TUBA1A, TUBA1B, TUBA1C, TUBB, TUBB4A, TUBB8B, TUBD1, TUBGCP5, TULP1, TULP2, TUT1, TVP23A, TXNDC11, TXNDC16, TYK2, UBAC2, UBAP2, UBE2D3, UBE2G1, UBE2K, UBE2L5, UBE4B, UBL4B, UBR2, UBXN1, UBXN2A, UBXN7, UGDH, UGT2B17, UNC119B, UPF2, UPF3A, UPK3BL2, UPRT, UQCC3, UQCRHL, USF3, USHBP1, USP15, USP16, USP17L1, USP17L10, USP17L11, USP17L12, USP17L13, USP17L15, USP17L17, USP17L18, USP17L19, USP17L2, USP17L20, USP17L21, USP17L22, USP17L24, USP17L25, USP17L26, USP17L27, USP17L28, USP17L29, USP17L3, USP17L30, USP17L4, USP17L5, USP17L7, USP17L8, USP26, USP27X, USP3, USP32, USP34, USP36, USP4, USP42, USP49, USP50, USP7, USP8, USP9Y, UTP6, UTY, VAMP2, VAMP5, VAMP7, VAMP8, VASP, VAT1, VCL, VCPIP1, VCPKMT, VCX, VCX2, VCX3A, VCY, VCY1B, VHL, VIL1, VIPAS39, VMA21, VMO1, VMP1, VPS26A, VPS29, VPS33A, VPS4A, VPS72, VRK3, VSIG1, WBP1L, WBP4, WDR11, WDR38, WDR53, WDR81, WDR89, WDTC1, WEE1, WNK1, XAGE1A, XAGE1B, XAGE2, XAGE3, XAGE5, XKR8, XKRX, XPNPEP3, XPO1, YDJC, YIPF4, YJU2, YPEL1, YPEL3, YTHDF2, YWHAB, YWHAE, ZBED1, ZBTB26, ZBTB37, ZBTB6, ZBTB7A, ZBTB8A, ZBTB8B, ZC2HC1C, ZC3H4, ZC3H7A, ZC4H2, ZCCHC12, ZCCHC13, ZCCHC18, ZCCHC8, ZCWPW1, ZDHHC12, ZDHHC15, ZDHHC19, ZEB2, ZER1, ZFAND5, ZFP36, ZFP36L2, ZFP37, ZFP57, ZFP69B, ZFP92, ZFY, ZGLP1, ZMIZ2, ZMPSTE24, ZMYM1, ZMYM4, ZMYM5, ZMYND15, ZMYND8, ZNF101, ZNF14, ZNF143, ZNF148, ZNF182, ZNF185, ZNF207, ZNF217, ZNF275, ZNF280A, ZNF280B, ZNF281, ZNF410, ZNF414, ZNF433, ZNF473, ZNF48, ZNF541, ZNF555, ZNF556, ZNF557, ZNF564, ZNF57, ZNF609, ZNF630, ZNF687, ZNF688, ZNF692, ZNF705B, ZNF705D, ZNF705G, ZNF709, ZNF710, ZNF711, ZNF747, ZNF763, ZNF764, ZNF768, ZNF77, ZNF771, ZNF774, ZNF785, ZNF786, ZNF878, ZNF883, ZSWIM4, ZXDA

Column: mmc6.xlsx-BrM101-gene
Genes (711): AAAS, AARS1, ABCD4, ABCF1, ABHD8, ABRAXAS2, ACAD8, ACBD4, ACOT1, ACOT2, ACOT9, ACP5, ADGRB1, ADGRL1, ADI1, AFF4, AKAP17A, ALG1L2, ALLC, AMD1, AMELY, AMHR2, AMN1, AMY2A, AMY2B, ANKLE1, ANKRD24, ANO8, ANP32E, AP1M2, APH1A, APOO, AQP12A, ARF6, ARFGEF2, ARHGAP11B, ARHGAP27, ARMC7, ARNT, ASH1L, ASMT, ASMTL, ASXL2, ATAT1, ATG4D, ATP1B2, ATP5IF1, ATP5MC1, ATP5PD, BABAM1, BATF3, BAZ1A, BCOR, BEST1, BIK, BMPR2, BPY2, BPY2B, BPY2C, BRAP, BRCA1, BRD2, BUD23, C10orf62, C11orf86, C1QTNF4, C1orf54, C1orf94, C2orf42, C5orf24, C6orf136, C6orf15, C8B, CA14, CAMLG, CAPN12, CAVIN1, CCAR1, CCDC120, CCDC188, CCDC200, CCER2, CCHCR1, CCIN, CCNK, CD55, CD69, CD99, CDC37, CDK2, CDK2AP1, CDKN2D, CDSN, CDY1, CDY1B, CDY2A, CDY2B, CEBPZOS, CELF1, CES1, CFL2, CGAS, CHAMP1, CHGA, CHP1, CIART, CLEC2D, CLIP1, CLTA, CNN1, CNTNAP3B, COLEC11, COQ5, CPNE1, CREB3L3, CREB3L4, CRHR1, CRK, CRLF2, CRTC2, CRTC3, CRX, CSF2RA, CSRNP2, CTAGE15, CTAGE6, CTSK, CTSS, CXorf58, CYB561D2, CYP2E1, DAZ1, DAZ2, DAZ3, DAZ4, DCAF15, DCAKD, DCTPP1, DDA1, DDR1, DDX3X, DDX3Y, DDX43, DDX46, DEFB103A, DEFB103B, DEFB104A, DEFB104B, DEFB105A, DEFB105B, DEFB106A, DEFB106B, DEFB107A, DEFB107B, DEFB109B, DEFB130A, DEFB130B, DEFB4A, DEFB4B, DEGS1, DENND4B, DENND5A, DGKA, DHRSX, DHX16, DHX30, DMXL1, DNAAF2, DNAJB7, DNAJC30, DNAJC8, DONSON, DPPA5, DPY30, DUX4, DYNLL1, EAPP, EBI3, ECH1, ECSIT, EEF1A1, EIF1AY, EIF2S3, EIF4A2, EIF4H, ELAVL3, ELOF1, ERBIN, ESPL1, ETFBKMT, EXOSC6, EXTL2, FAM180B, FAM53C, FAM86B1, FAM86B2, FAM90A10, FAM90A7, FASTKD1, FBXL20, FBXO28, FCAR, FDPS, FEM1A, FLOT1, FRG2, FRG2B, FRG2C, FTH1, GABBR1, GABPB1, GADD45B, GART, GEMIN2, GGA3, GGTLC2, GGTLC3, GJB1, GLIPR2, GLRX2, GNL1, GOLGA8Q, GOLGA8R, GOLPH3L, GPKOW, GRAP, GRAPL, GRIPAP1, GSPT1, GTF2F2, GTF2H2, GTF2H2C, GTF2H2C_2, GTF2H4, GTF2I, GTF2IRD1, GTPBP3, GTPBP6, GYG2, H3-5, HAUS6, HCN3, HES5, HILPDA, HINT1, HLA-B, HLA-DOA, HLA-DPA1, HLA-DPB1, HLA-E, HLA-F, HLA-G, HNRNPC, HNRNPCL2, HNRNPCL3, HNRNPCL4, HNRNPL, HNRNPR, HOGA1, HORMAD1, HSFY1, HSFY2, HYAL2, HYCC2, IER3, IFT81, IGLL5, IGSF21, IKZF4, IL27RA, IL3RA, IL9R, ILF3, IPO7, ITM2B, JPT1, JTB, KANSL1, KATNA1, KBTBD4, KCND1, KCTD2, KDM2B, KDM5D, KEAP1, KHDC3L, KIF3C, KIR2DL4, KIR2DS1, KIR2DS2, KIR2DS3, KIR2DS4, KIR2DS5, KIR3DL1, KIR3DL2, KIR3DS1, KLB, KLHDC1, KLHDC2, KLHL15, KLHL41, KLRF1, KNTC1, KRI1, LAT2, LETMD1, LGALS4, LGALS7, LGALS7B, LIAS, LILRB1, LILRB4, LIMA1, LIN54, LINC02210-CRHR1, LKAAEAR1, LLPH, LMNB2, LOC102725023, LOC112268354, LOC112268355, LRRC37A2, LYRM7, LYSMD1, MAP2K2, MAPT, MARCHF5, MAS1L, MCAT, MDC1, MEPCE, METTL2B, MGAT2, MICA, MIF4GD, MMEL1, MMS19, MOG, MORN3, MORN4, MRPL34, MRPL42, MRPS18B, MRPS21, MRPS7, MTCH2, MTDH, MTLN, MTO1, MUC21, MUC22, MUCL3, MYG1, NAIP, NBPF26, NBR1, NDUFS3, NEMF, NFKBIB, NFS1, NIF3L1, NLGN4Y, NMT1, NOP58, NOTCH2NLR, NPBWR2, NPRL2, NPY4R2, NRM, NT5C, NT5C2, NTM, NUP85, NYAP1, NYX, OAZ2, OIP5, OOEP, OPRL1, OR10AC1, OR10C1, OR11A1, OR11H2, OR12D1, OR12D2, OR12D3, OR14J1, OR2B3, OR2H1, OR2H2, OR2J1, OR2J2, OR2J3, OR4C11, OR4C15, OR4C16, OR4F5, OR4K2, OR4K3, OR4M1, OR4M2, OR4N2, OR4N4, OR4Q3, OR5AU1, OR5V1, ORAI1, ORC2, OTUD5, P2RY8, PAK2, PANK4, PANX1, PATZ1, PCBP1, PCDH11Y, PCLAF, PDE4A, PDS5A, PEX10, PFDN5, PHAX, PI4K2A, PI4KB, PIGX, PILRA, PILRB, PKLR, PLCD3, PLCH2, PLCXD1, PLIN2, PMEL, PNN, POGZ, POLE2, POLR1H, POM121C, POTEH, POU5F1B, PPP1R10, PPP1R11, PPP1R18, PPP1R35, PPP2CA, PPP2R3B, PPP2R3C, PRAF2, PRAME, PRAMEF13, PRAMEF25, PRAMEF26, PRAMEF27, PRAMEF9, PRDX4, PRORP, PRPF3, PRR20A, PRR20B, PRR20C, PRR20D, PRR20E, PRR23D1, PRR23D2, PRR3, PRXL2B, PRY, PRY2, PSMA6, PSMB4, PSMD9, PSORS1C1, PSORS1C2, PTPMT1, PTPRC, PYM1, RAB42, RAB5B, RAD52, RANBP1, RANBP9, RAPSN, RASSF1, RBM12, RBM39, RBMY1A1, RBMY1B, RBMY1D, RBMY1E, RBMY1F, RBMY1J, RBX1, RESF1, RFC2, RFC4, RFX1, RFX5, RGS19, RHOD, RIMBP3, RINL, RLN3, RNASEH1, RNF39, RNPC3, ROMO1, RPEL1, RPIA, RPL36AL, RPL9, RPP21, RPS4Y1, RPS4Y2, RPS7, RRAGA, RRM2B, RSL1D1, RSRC2, RUSC1, S1PR5, SACK1G, SAR1B, SARAF, SAT1, SAT2, SCNM1, SEC24A, SELENBP1, SEMA6C, SEPHS2, SEPTIN6, SERF1A, SERF1B, SERPINC1, SETD3, SFTA2, SGPP1, SHBG, SHOX, SIRT2, SIRT6, SLC16A5, SLC25A19, SLC25A6, SLC2A14, SLC39A1, SLC44A2, SLC5A10, SLC61A1, SLTM, SMIM14, SMN1, SMN2, SNX6, SON, SOWAHD, SOX18, SP1, SP7, SPACDR, SPAG11A, SPAG11B, SPATA31A5, SPATA31A6, SPATA31A7, SPDYE16, SPDYE5, SPMIP10, SPPL2C, SPRY3, SPTSSA, SRP54, SRSF9, SRY, ST13, STARD3NL, STAT3, STH, STK17B, STK38, SULT2A1, SULT6B1, SUMO2, SUOX, SYCE1, SYT12, TAF1, TAF12, TARP, TAS2R41, TBC1D3, TBC1D3C, TBC1D3E, TBL1Y, TCEA2, TET1, TFE3, TGIF2LY, THAP9, THYN1, TICAM1, TIMM13, TIMM22, TIPE2, TJP1, TLK1, TMED10, TMEM106A, TMEM115, TMEM191B, TMEM41B, TMLHE, TMOD4, TMPRSS11E, TMPRSS9, TMSB4Y, TNFAIP8L2-SCNM1, TNFRSF14, TP53, TPT1, TRAF4, TRAPPC6B, TRARG1, TRIM10, TRIM31, TRIM39, TRIM39-RPP21, TRIM40, TRIM49, TRIP4, TRMT2A, TRNAU1AP, TSC22D4, TSNARE1, TSPO, TSPY1, TSPY10, TSPY2, TSPY3, TSPY4, TSPY8, TTC27, TTC34, TTLL12, TUBB, TUBB8B, TUBD1, TUSC2, UBD, UBE2K, UBE2Z, UBTD1, UGDH, UGT2B17, UPF3A, USP17L1, USP17L2, USP17L3, USP17L4, USP17L7, USP17L8, USP20, USP50, USP8, USP9X, USP9Y, UTY, VAMP7, VARS2, VCPKMT, VCY, VCY1B, VPS26B, VPS37D, VSX2, WDR11, WDR45, WNK1, XG, XIAP, XPNPEP3, YJU2, YWHAE, ZBED1, ZBTB7A, ZC3H7A, ZCCHC8, ZDHHC8, ZFP57, ZFY, ZMYM3, ZMYND10, ZNF136, ZNF148, ZNF217, ZNF280A, ZNF280B, ZNF556, ZNF564, ZNF57, ZNF609, ZNF625, ZNF627, ZNF653, ZNF687, ZNF705B, ZNF705D, ZNF705G, ZNF709, ZNF737, ZNF77
